Paper: PMC11070777
Source: Rummagene, which extracts columns of genes from supplementary tables. Genes are given as human symbols even where the study used another organism, and not in the table's order.

Column: fphar-15-1341039.nxml-TABLE_2-Upstream_regulator
Genes (6): OGA, NUPR1, TNF, TAL1, ATF4, MMP3

Column: fphar-15-1341039.nxml-TABLE_3-DEGs
Genes (27): TNFRSF1A, PRKACB, RRAS, GSK3B, PA2G4, CREBBP, TCF4, PIK3R1, MDM2, MAP1LC3B, CDK6, IRAK4, CDKN2D, UBE2N, CD44, BMPR2, IL33, FADD, ATM, FRS2, IRS1, TLR4, PAK1IP1, TNFAIP3, SMAD3, HDAC4, HDAC8
